Source: Rummagene, which extracts columns of genes from supplementary tables. Genes are given as human symbols even where the study used another organism, and not in the table's order.

Genes (16): FOXO4, CASP3, TNFAIP6, GAPDH, TGFB1, BAD, PTGES, FOXO1, THBS1, WIF1, HIF1A, ACTB, IL1R1, PTGS1, PTGS2, ITGA2
Column: 12864_2024_Article_10799.nxml-Table_1-Gene

Genes (554): ZNF354B, RASGEF1B, C1GALT1, DDIT3, ARID5A, ARHGAP20, SPMIP11, AURKC, RGS4, ALDOB, BBS4, EPAS1, NOVA1, PDCD1LG2, DOCK6, ELF4, PRPF3, POU6F1, ZC3H13, INTS6L, BICRAL, GCH1, KDM6A, DGKE, DUSP14, CSPP1, CHRDL1, SV2C, PTP4A2, TEK, CDK13, FNBP4, ORC4, RBM5, SLC16A11, LRIF1, REM2, PEBP4, NEU1, DNAH5, ZFP2, FBXO22, TLR10, PTPN22, CD101, PCP4, ADAMTS5, CCDC82, ZNF112, IL25, FN3K, CTSV, LDAF1, IL18BP, ACBD4, VEGFD, SORBS3, CATSPERD, PSEN1, CCDC175, PHYHIPL, MAST4, RAD21L1, MRI1, PHF19, GANC, RDH10, TINAGL1, FAM13B, UPF2, SLC1A3, ZMYM6, TYW3, RIOK3, NHS, FBXW4, PPEF2, RYR1, BDP1, ADCY4, BRWD1, APLP2, TLR2, ALOX12, RORC, NDRG2, SNRNP48, JDP2, SQSTM1, KCNQ3, MYCBP2, LRP10, CXCL14, AFF1, OLFML2B, TMEM218, RASGRP2, MEP1B, DHTKD1, CDK3, BBS2, FSD2, ITGAX, TNIP1, CHEK2, RBM10, SESTD1, LHFPL5, URGCP, RASA2, RBM39, DENND2C, KCNG1, ZDHHC2, PCF11, ZNF830, PHYHD1, HAL, ACVRL1, ZCCHC8, SLC25A12, OTULINL, DNAJC21, NR1D1, CYB5D1, ZNF438, UBXN8, KBTBD2, MYO15A, ZNF554, TMTC1, TADA1, SETD6, RNF145, ZNF154, SLC12A4, SCMH1, PODN, DUSP26, LRRK2, PPIP5K2, GPR37, SF3B1, FAM162B, EBPL, USP36, CCDC149, CALB2, GKAP1, IFT172, RUFY3, NAPB, ARNT, PHF1, TADA2A, STAR, CNRIP1, DYNC1I1, FAM20C, SCRN1, RNF13, PLS3, ACMSD, ABCB5, BCL2L15, CREB3L1, POLK, TFEB, SAFB2, PTK2B, MRE11, UBR5, ICA1L, ZNF180, NGRN, ZNF169, CBX7, ATR, TARS3, SLC25A28, GRB7, GUCY1B1, MAP3K5, FBXO9, KCNQ5, HVCN1, C8orf34, FCER2, BRD10, ZNF619, BPIFB1, SGSM1, TIMP2, LCNL1, ACACB, HIP1R, CRYZ, YPEL3, SLC30A2, GSTO2, RNF39, BMP3, L3MBTL3, MATN2, SWT1, NUPR1, SNAPC1, FGF10, ZNF565, MAGI3, PHF20, CSRNP2, CTSF, DBP, EDNRB, ATG2B, CREG2, EIF2A, CALY, SLC27A5, SF1, ADGRF3, DDX4, DDRGK1, SNX25, EPB41L3, TRIM7, RBM48, PPM1D, ZSCAN12, AHCTF1, POLR3GL, SIMC1, NUB1, OGA, HNF1B, SHC2, NKAPD1, VSIG2, ALB, EHBP1L1, PPP1R12A, TCTN2, KLF6, GNG8, CALCOCO1, FAIM2, TTC36, EPCIP, PIK3R3, GALNT6, SLC12A1, TSPYL2, CCL25, LZTS3, ERRFI1, CITED2, ZNF644, FAM135A, IP6K2, FAS, CHST2, FAM193B, ALDH1A3, JADE2, ISM1, TBC1D17, CNNM4, SH3GL3, WHAMM, ACACA, CFAP126, SPARCL1, UNC13C, PAN2, PRMT2IP, CPED1, POLI, ERO1B, TRMT9B, HOXA6, PIH1D1, SCARA5, CLK1, EFNA1, C9orf43, TMEM59, SLC38A3, ZNF215, MME, KCNAB3, NDRG4, RPS6KA6, ZNF354A, INPP5B, VWA3B, FOXS1, KMT2E, TMEM138, SOX13, SPICE1, DYNLRB2, EZH1, TUBD1, PDK2, KLHL32, IKZF5, KCNJ8, PACC1, PHLPP2, DNAH8, AASS, PCMTD1, SFSWAP, SLC25A27, TSLIG3C, GRAMD2B, FMR1, MED14, SNCA, NOSTRIN, ZNF143, DNAJB2, NR1H2, ZNF638, CEBPZ, FLT3LG, AKAP4, RND1, SUPT6H, JMJD1C, GPBP1, FGD3, IFT43, PGBD1, GPD1L, FBXL5, SUPV3L1, DDX52, RPA2, PHF10, IL6R, GSN, TTC3, MAOB, GDA, FBXL3, SLC4A5, BLTP1, HERC5, ZNF34, RGS2, PHACTR4, PER3, GCLC, DNAJC12, SYTL2, ZBTB11, RIC3, MAP3K14, IRAK3, CCER2, GPATCH8, RAD52, FAM76A, KAT8, RUNX1T1, SYNPR, RGS9, ZNF333, SLC37A2, LAMP5, NHERF4, HPGD, CH25H, IRF5, MSANTD2, CLCC1, EEIG2, MAP2, CWF19L1, TFPI2, SLC7A9, SBDS, NFX1, UNC13B, HNRNPH3, TOR1AIP1, XPC, ZNF331, FIS1, SOAT1, ELL2, GPANK1, SCGN, CD59, SPATA9, DYRK1A, SERINC3, ADGRV1, PLCL1, USP48, DCN, CEP295, KIFBP, CCDC15, EMSY, CRBN, KLHL33, ASGR2, RIMKLB, PBLD, USPL1, TRIM21, BCL6, GABARAPL1, GBP5, N4BP2L1, RFX6, NGLY1, BFAR, KHNYN, IRF9, FOXO1, ELF2, CCDC112, PREPL, ILKAP, SOD2, USP40, ALDH1L2, GMEB1, ZNF174, EIF2B5, GPD1, TRIM23, DDX20, SLC5A11, RAPGEF3, PLIN2, PCNX4, IFT25, SLC36A2, PAAF1, TASOR2, CRAMP1, TNFSF13B, TRIM65, TAGLN3, FOXO4, MAX, U2SURP, IFT57, CCL14, GRB10, ADCY3, PSMF1, RFX8, CFAP69, LONRF1, FBXO2, CREBRF, LRRC31, CTC1, ARL14EP, ATP6V0A2, MLH3, SLC43A1, PPM1B, RBBP7, RAB24, ZNF613, TEF, TAF1B, TWNK, PPP1R21, TC2N, TRIM39, ELAVL3, PMP22, ALMS1, CCL27, FHIP1A, MAGIX, SLC36A3, TGFBR3, NAALADL2, SLC16A4, IMPG2, CRIM1, RBL2, PPP2R3A, DSN1, PTGS2, PIP4K2C, RNASE4, POSTN, TUBGCP5, RBM25, BAG5, CLK4, HTD2, TRIT1, JAK2, GINM1, TRMT13, ZNF239, HERC3, SLC22A16, GLB1L2, RCOR3, APPL2, MEI1, QSOX1, FAM78A, DIS3L, SIK3, VEGFB, MYH7B, IGFBP1, ANTXR2, PRG4, SENP2, SLC6A15, FEZ2, TPRG1L, YTHDC1, CCDC192, ARHGAP21, ANKRD35, SLC28A1, CHGA, GPR83, EME1, DLC1, KMT5B, BICC1, HS3ST5, RIPK3, CALCA, TNPO1, STAC2, C4BPA, TMBIM1, SLC26A11, ACTN2, AMPD3, TENM1, ATP1B2, THSD7B, KIAA0408, PRIMPOL, OARD1, RELN
Column: 12864_2024_10799_MOESM5_ESM.xlsx-Upregulated-Unnamed_1

Genes (687): DTYMK, CDCA8, TRAF4, SUB1, CITED4, MTFP1, STRIP2, BAIAP2L1, AMIGO2, NEDD9, GRAMD1B, RPS19BP1, BOLA3, COL15A1, TTYH3, CEP55, ATP5MC1, SLC38A1, CENPF, NDC80, B3GALT6, GALM, PRKCI, HLCS, EXO1, VANGL2, CDC25A, ADAMTS6, KIF18B, SRGAP3, NCAPG, PRR11, CDC42EP4, SND1, MKRN2OS, SLC26A3, MAP3K1, C1orf21, HSD17B12, CTNNB1, MPI, ORC1, RHBDL2, COL4A4, TWF1, SUSD1, AMOTL1, KANK1, ELOVL7, KIF15, LTF, VCAN, MMP28, COL26A1, TMEM258, VCP, SPECC1, SATB1, ELOVL2, ESCO2, SREBF2, CCDC81, NDUFB6, SYT17, BUB1, ENPP3, TICRR, ZC3HAV1L, ABCD3, MARCKSL1, TOP2A, TGFA, SERPINA6, UBE2S, ADK, NECTIN4, FZD5, TLNRD1, SERINC2, KIF2C, NACC1, LLGL1, LLGL2, KRT8, CFL1, DPYSL3, PGP, BIRC5, ATP5F1A, TMEM119, INCENP, POLR2G, PRR15, RTCA, MFAP5, GPSM2, WNT6, SMARCA4, MYCL, ABCF2, DCTPP1, MFSD2A, MKI67, PBK, TBC1D30, DTL, CAMK2B, KDM1B, CEMIP2, ADAMTS17, JPT2, SKA1, ATP5MC3, CLSPN, DHODH, LMAN1L, SDHC, MINAR1, CAB39L, PMEPA1, ACTL6A, CDKN3, KNL1, CASK, ATP6V1C2, TTLL1, NCAPH, HEPH, NF2, CMTM7, TRIL, PIMREG, RACGAP1, FRMPD2, ERN1, SOWAHA, ABRACL, C1QTNF6, WNT7A, EPS8L1, E2F8, MISP, LPIN2, PROM1, DDR1, PDIA6, SHMT2, FUT1, IL17RD, SCIN, CUX1, COL4A1, UBE3C, ANXA4, SCD, MYO5C, SBSPON, NECTIN1, PSRC1, HSD17B10, ETV5, SLC19A1, SPRED2, CD320, SLC5A8, RAB3IP, CNDP2, CS, PPM1J, DGKG, TPM3, RFX5, ESPL1, ENO1, BLNK, STIL, TLN2, WIPF3, FAM120A, ANO9, PFN1, GABRB3, STMP1, CKS2, ATG9B, COL4A2, VAC14, CREB3L2, UXS1, NTN4, KIAA1671, COL1A1, SEC61B, SMPD3, CTXND1, CDCA3, HOXA2, PDIA4, NOTUM, MDH2, IQGAP3, CABIN1, FAM234B, COL5A1, SLC25A5, RPN2, SMKR1, SEC16B, SLC25A6, LMAN1, STK32C, SEL1L3, ACLY, DPP3, DSG2, AP1M2, ECT2, LAP3, IL1RN, CRABP1, TK1, SLC28A3, CNTN4, TPM1, CCN6, SEMA4D, DNAJC5, SEMA7A, IQGAP2, PSMB5, KIF14, SLC38A10, KRT14, MLEC, LMNB2, MTCL2, LRRC2, NSD2, PLEKHG1, DPT, DUSP19, B4GALT5, ABCA3, CBX5, CA3, SHCBP1, DNMT3B, CLDN3, NR2F6, SDF2L1, JPT1, RAB19, NAV2, CENPW, CDON, E2F7, FHL2, ST6GAL1, LRRC59, TNC, NFIC, GFAP, ITGA9, SEC14L1, TACSTD2, RBM20, FADD, CNTNAP4, LCP1, MGAT1, BCKDHB, RAP1GAP2, UQCRC1, CDC20B, AP1S2, RNASEH2A, BRCA1, MND1, TMEM132A, SLC44A1, PLEKHA6, ADAMTS2, ADAMTS12, ADAMTS18, FOXM1, NDUFS1, MCIDAS, CARHSP1, TROAP, PAMR1, ATP13A2, RPTOR, DNAJB9, PLAC8, GGH, DCAKD, CPXM2, WDR62, CIBAR2, CCNO, GPR153, KIAA1217, LZTS1, RIPK4, STK39, C7orf57, GPC2, ATRNL1, ADH6, AP1B1, METTL9, ADCY6, FBXL18, RWDD4, TMEM144, DUSP23, SLC25A39, ACTR3, ERCC6L, LRRC66, DEPDC1, B4GALT4, C2orf80, ANLN, TTC7A, LSS, UCP2, CDK2AP1, THRSP, HMGN5, PLRG1, ADAMTS14, LHFPL2, POFUT3, MYH14, DLX6, EXTL3, TGM7, NKAIN1, WFS1, TPMT, SLC7A5, H6PD, GJB1, GOT2, SHQ1, PXDN, PRR15L, CENPT, TCF19, COL12A1, SLC50A1, MRPL12, UNC93A, DBN1, S100A5, ITGA8, SLC33A1, TMED2, HJURP, HOMER2, ATOX1, CDK1, KRT5, ANKRD29, ADAM28, MASTL, ADAMTS7, CCDC9B, DGKK, TAGLN2, OVOL1, YWHAZ, SCAP, SLCO4A1, INF2, LSAMP, ZNF668, PCCB, PRC1, DRC7, STMN1, PTCH1, LTBP2, MSX1, LAMC2, MYB, LRRC23, DDX54, APP, LSM12, CILP, GRHL2, ABHD11, ATP10D, POLD1, C14orf132, CCNB2, PLK4, CRYBG2, CCDC80, CBX2, HHIPL1, C1orf105, NLGN3, WNK2, MACROH2A1, CLEC16A, ASPM, MYO18B, PCDHB7, SZRD1, CKAP2, GUCD1, PLPP2, PPIA, ATP1B1, LAMC3, ASF1B, RET, ATP5F1B, YWHAB, GAS2L3, MYO15B, AP3B1, TECR, CCDC60, ANK3, SEC61A1, SLC27A4, XPNPEP1, CCT8, GDPD1, TWIST2, CRELD2, SCAND1, CYB5B, KCNE3, TMEM213, ZNF532, TTK, DLX5, P4HB, TSKU, NHERF1, BAK1, CENPN, PXN, HIKESHI, CFAP221, TTC38, DNAJC22, HMGCS1, C11orf16, FAM171A1, SMAP1, MCC, ADGRE1, RAB25, BCAT2, SEC23B, SMARCB1, INTS1, CAPN1, JADE3, ELF5, VPS35L, RRM2, RAVER1, CCR7, RREB1, LCLAT1, SNX6, CDCA2, IDH1, NTN1, DPYS, MVD, PIGU, ATP8A2, ADGRD1, PHACTR1, TET3, CFAP161, PFKL, FOXN4, PADI2, NAXE, CDC20, TTPA, RHBDL3, AP1S3, STX18, KIFC1, MT-ND6, ADAMTS9, COL7A1, ALDH18A1, PANK1, KIF20A, JARID2, AURKB, POLE, CRACDL, CCNF, SH2D4B, CENPE, COX10, KRT15, VDAC1, PAPSS1, BFSP1, AURKA, CDK2AP2, NTAQ1, C1QTNF2, TRPA1, CHURC1-FNTB, ACAT2, DEF6, MDK, TUBB, SPHK2, ARSI, CDC6, TUBA1B, RECQL4, MELK, HEYL, ACOT11, RCN1, MRPL37, HES1, CKAP4, GADD45G, PADI1, PRSS35, PRDM16, NDUFS8, UPRT, THEM6, ARPC5L, TPCN1, VASH1, ADAMTS4, COQ2, ACTR1A, IHH, GREB1, CBX8, VGLL1, HMMR, UFM1, ENTREP1, MTCL1, CHD5, ATP5F1D, MED24, COPG1, APCDD1, SAMD11, RASGEF1A, PLS1, MAPK6, DHCR7, CDC42, C3orf52, FBN3, PGM5, PLPP6, COPE, FBLN7, OTOG, F3, VWA2, TPD52L1, ESRP1, KNTC1, ZNF629, ITGA2, KIF22, PDCD4, KPNA2, HELLS, BUB1B, ZDHHC24, SLC17A9, NAA40, PRPSAP1, NUSAP1, UPK1B, FEN1, AP1S1, PGAP2, MED16, TES, AZGP1, COA7, SAE1, SLC68A1, ATP5PF, STAC, SLC2A10, GUCY2F, NEK2, ACOT7, PRDX2, SLC35B1, SLC39A7, ALG12, MUC20, NGB, FARSA, PEPD, MYH15, SMCO4, DIAPH3, ACP3, MCUB, GCNT3, ITGA6, FN1, EXTL2, MEX3A, MBOAT2, ARAF, TMEM129, LRRC46, LAMA1, STK38L, SLC16A3, DNA2, PDSS2, MANF, FBN2, COL4A6, RBBP8NL, MMP15, ISLR2, KLHL25, RSU1, UHRF1, FZD2, PRELID3B, RDH16, GPRIN3, PDZK1, S100A11, TNFRSF18, MROH5, SHLD1, BMP7, CHN2, LRIG1, RBM15B, PM20D1, PPP1R14D, F2RL1, MIS18BP1, CADPS2, ALYREF, PHB1, ODC1, SLC25A35, MPP7, PLEKHD1, MLLT11, MSX2, UPK3B, TACR3, DLGAP5, KIF23, OLFML2A, DHCR24, IFNAR1, NPM3, MYO10, PLEKHH1, SLC29A3, NOX4, SNX19, SLC25A13, CYBA, PSPH, UBE2C, NXN, PSMD14
Column: 12864_2024_10799_MOESM5_ESM.xlsx-Downregulated-Unnamed_1

Genes (111): ASMTL, ARHGEF16, FRY, CLDN8, BNIP3, SLC7A7, KRT16, PRR15, KRT24, SH3TC1, ARSD, MYO15B, KIAA1671, RADIL, PLLP, TBC1D14, LMAN1L, CARHSP1, ARRDC2, IHH, CES4A, FBXW9, TMEM171, RABGGTA, APBA1, COBL, PLPP2, MYO18B, TTLL10, MORN3, FZD5, CLCN3, SH2D3A, RASSF10, PERP, TST, KBTBD12, SLC24A4, ZSCAN29, LSR, SUN2, KLF17, SPHK2, TAGLN2, CCDC88C, ADAMTSL4, ACP3, DRC5, ZBTB7B, BCAR1, ADIPOR2, CIMIP2B, PLEKHA6, SYBU, TYSND1, CLCN4, PROM1, KRT14, UBALD2, MROH5, RFFL, HID1, CLDN3, SYVN1, TSKU, S100G, RASAL1, SEMA3F, GAS6, MOCOS, DNAAF5, MSX1, ALG12, RANBP17, PFKFB3, TLE1, DLX6, SACK1H, NME9, LRIG1, MYH14, LRATD2, CRACDL, TLNRD1, WNK2, B4GALNT3, CELSR1, SLC46A2, VAC14, ATP10A, RBM47, C1orf105, SPMIP6, CFAP263, TPCN1, USP31, C1orf210, FURIN, SLC67A1, TMC6, GRHL2, ESRP1, CHST12, DGKQ, NPC1, DSP, PSD4, CAMSAP3, TIAM2, SLC16A12, CAPN5
Column: 12864_2024_10799_MOESM6_ESM.xlsx-OF_C_Upregulated-Unnamed_1

Genes (13): PRUNE2, FBXL5, ARSK, GFRA1, LONRF1, UBE2Q2, PDE9A, EIF2A, ARMCX1, BLZF1, MRC1, CSF1R, YWHAQ
Column: 12864_2024_10799_MOESM6_ESM.xlsx-OF_C_Downregulated-Unnamed_1

Genes (228): BCL7C, TEX264, DPCD, MT-ATP6, NTPCR, SSC5D, NAPA, MRPL3, KLF17, SLC41A3, BAD, SIPA1L1, HEYL, ARHGDIA, LRFN3, LRP3, TMEM205, REM1, RPL28, TMED1, CHCHD10, CD248, OLFM2, SLC50A1, ALG12, PCSK1N, PTN, WNK2, TPD52L1, NRXN2, CUX1, CAPN1, CITED4, UBTD1, NACAD, DUSP12, IHH, P4HB, CD82, PEPD, EMILIN1, PRR5L, SMPD1, ESS2, PRPSAP1, KLK4, NOP53, WSCD1, AAMDC, MDGA1, SEL1L3, RABGGTA, LCMT1, SNX5, SMCO4, AMDHD2, PIGS, ACTN3, BNIP3, WFS1, CAPN6, MECR, KLK6, TMEM114, SLC25A6, RPLP0, SAMD14, ECHS1, UNG, LRRC46, SEPTIN9, MT-ND5, SULT2B1, HADHA, RNASEH2A, NMB, BTNL9, KLK5, RRAD, CCDC80, RTN4, MC5R, CFAP107, SPDYC, DDX54, EIF3D, ELOVL7, ODC1, ITGA2, MMP23B, SAMM50, PMF1, NR2E1, CLDN3, S100G, C11orf24, CTTN, WDR17, VAC14, STAC, LAMTOR1, MRPL12, SLC68A1, SNAI2, SLC25A3, APOM, UBXN1, SLC9A1, SDF4, GNL1, CRYL1, LENG9, CASTOR1, COL1A1, RNF187, CDT1, ACP1, ASMTL, H1-10, ACAT2, MT-ND6, ZGPAT, MDH2, B3GALT4, DOHH, ARSA, CD320, LINGO2, SCAND1, ARSD, NLGN3, RPS8, HDLBP, TRAPPC5, SLC46A2, TAX1BP3, CCDC22, WFDC10B, TMEM141, SLC2A4RG, TCF25, TMEM187, SLC39A3, METRNL, LYNX1, INHA, PPIA, IGFALS, S100A11, CYBA, CPZ, TMED3, TENT5B, EIF3F, SMIM3, TAGLN2, TLNRD1, HTATIP2, KIAA1755, ARL2, RBM15B, TMEM11, RTN4R, COX4I1, C1QBP, MSX1, TWIST2, THNSL2, NUDT16, VIM, G6PD, CDC34, NME9, PLPP2, PTP4A3, ORAI1, SPHK1, ARAF, ATP5F1D, ATP5MJ, NDUFV1, LAP3, ABHD11, PHB2, MTFP1, KIAA1671, CNDP2, CINP, SYNDIG1, ATP6V1E1, OXNAD1, CMTM7, AHNAK2, SDHA, SNX8, PRXL2B, SLC35A4, LTBP4, POLA2, CARHSP1, OXA1L, ATP5MC2, NDUFB7, NDUFS8, HSPB6, BSCL2, SCAP, OBSL1, PCOLCE, SNX21, PCCB, UCP2, WDR62, COPE, WIF1, NTMT1, THEM6, CYB5R3, SLC25A39, DUSP23, TPGS1, PRPF31, TECR, RPLP2, CES4A, MYO18B, FZD2, THAP4
Column: 12864_2024_10799_MOESM6_ESM.xlsx-UF_C_Upregulated-Unnamed_1

Genes (185): GCA, GNA14, MBOAT1, PDE4B, PLCG2, UBXN7, CRIM1, SEMA4A, SLC22A16, WDR97, FAM91A1, ASAP2, EPCIP, PAPPA, GUCY1B1, SCN5A, RND3, SPRY1, DDX5, GPR137B, SLC15A1, BRWD3, PBLD, SLC5A3, PTPN12, PGM2, PTPRJ, CALCRL, UPF2, ADAMTS12, EPHA7, FBXO30, NPNT, MET, FHIP1A, SLC36A2, FNBP1L, RAB5B, UBQLN4, BMPR2, ZAP70, ZNF354B, SAMD8, CXCL14, DOCK4, JCHAIN, FCHSD2, GALNT6, KSR2, COLEC12, BCL2L15, PKP4, PDE3B, ITGA1, DDX52, ATF7IP2, NRK, MAN1A2, PRNP, ELK3, PIP4K2C, SLC36A3, NUFIP2, RDH10, CDK17, HIF1A, ERBB3, THBS1, HEG1, FOXO1, TC2N, ATF3, SPOPL, MYEF2, CFI, FILIP1L, SHROOM4, CRYZ, SLC38A2, ATP6V0A2, CD101, SV2C, RAB8B, SULT1B1, SDC4, GJA5, SAMD9, UNC13B, ZBTB10, CHD1, CHORDC1, KCNK5, CLCC1, AQP9, RALGAPA2, SGSM1, IL1R1, KLF7, SLC27A5, SOAT1, UBA6, DHX9, STAR, DNAJC13, FILIP1, SLC12A2, DDR2, NCOA7, SOX13, PTPN22, RIMKLB, DNAJB5, PLEKHA1, DLG4, TNPO1, BMP3, POLR3GL, QKI, EXPH5, CHRDL1, PIK3CA, CALCOCO2, PKDCC, SPART, MGAT4A, CYBB, DDX3X, CADM1, DCDC2, ZDHHC2, ALOX12, ACMSD, FAM221B, PTGS2, SEMA6D, CDC27, ARID5B, RBPJ, LIFR, POF1B, ZSWIM6, PTPRC, COL21A1, NHERF4, ZNF782, PRUNE2, CCPG1, PTPRE, CNKSR2, ZBTB44, NABP1, CBL, STK17B, SAMD4A, TMOD3, OSBPL3, PAN2, STAG2, L3MBTL3, PTPN13, ZNF331, KLHL15, YTHDC1, YES1, EML4, HCRTR2, FLT1, TMEM100, PLA2G4A, TRIM65, ITGB6, CCDC15, SGO2, MIB1, AOC2, RASGRP3, PIK3R3, HECW1, PRPS1, PKHD1, GABRB1, PTPRB, ARSB, GCLC, SESTD1
Column: 12864_2024_10799_MOESM6_ESM.xlsx-UF_C_Downregulated-Unnamed_1

Genes (628): SCUBE2, MICOS13, SPATA24, WFIKKN1, NDUFS8, IFRD2, WFS1, FANK1, MMP23B, SLC75A1, BCKDHA, MYBPC2, MID1IP1, TTC36, SCAND1, LRP3, NUDT22, COMTD1, MPC2, WNT5B, NDUFB9, PARVG, P3H3, SHARPIN, SCAF1, MRTFA, MDH2, CAVIN1, B3GALT4, GFOD2, BAIAP2L2, C1QC, MEST, BLVRB, GNG11, OBSL1, RAB2A, H1-10, KLK7, NGEF, KDELR3, SLITRK3, CD1E, CD74, CST3, FUZ, COL18A1, PLSCR3, NAA60, PRR7, METTL26, NFKBIB, DNAJC22, C1QTNF5, FOLR2, NSMCE1, PSMD8, GCNT3, PLCL2, NFIL3, VMP1, TMED2, TSPO, DPT, SEC11A, ARHGDIA, PTK7, ACADS, KCNG1, B3GAT3, MRPL37, ERH, PYGB, ASMTL, SLC25A39, RPL8, PQBP1, TMEM223, CD248, RAVER1, MRPS18A, RPS20, OTUB1, ANO10, ATP5MC2, VNN1, RPS5, NDUFB7, BAD, H2AX, CILP, TMEM258, MRPL12, TWIST2, ELF5, ASS1, TEX264, CLPTM1, NDUFB6, SDF2, PAGR1, TRAPPC5, TMEM132A, NACAD, SLC45A1, DRAP1, CITED1, NUMBL, AP1B1, PELP1, FCGRT, PDGFRL, AMDHD2, SIVA1, MPG, BUD23, SLC16A11, COPE, DHRS3, LZTS2, UQCC2, MGST3, MYL6, AK2, OXLD1, P4HTM, AP2A1, BPI, OGFR, ATP5MJ, JUN, FKBP10, BSG, NME4, ESS2, HCFC1R1, MRPL28, PIGS, TGFB1, PAQR4, PLCD3, SIPA1, CHMP4B, EFEMP2, RPS3, LOXL1, CUX1, NDUFS4, NDUFA3, IGLON5, FABP5, MYO1D, ATOX1, RMND5B, RPS12, COPZ2, PRDX4, PRDX5, DPEP1, TWF2, CMC2, RNASEK, HS3ST1, DBI, MRPL2, GRN, DDOST, BCL7C, CFD, GPSM1, TOMM22, JOSD2, COX6B2, SRSF9, MRPL10, EIF3G, SLC68A1, MAPK8IP2, RPS18, SUCLG1, FAU, SEC61A1, TNFSF12, CTDSP1, LAPTM4A, UBXN6, CHST7, LLGL1, EVL, ERGIC3, EXOSC7, LMO4, CD320, PSMB8, TMEM39B, TMEM59L, COX4I1, PSMB2, LGALS3BP, MRPL43, FIBP, SORBS3, SEC61G, FZD2, G6PD, TPI1, ATP5ME, DKKL1, UQCRH, MAGEF1, CNOT12, CLDN4, MALSU1, ITPKC, PPIL1, EXOSC4, ITM2C, TPPP3, DBNDD2, CHID1, RPS21, EIF5AL1, TAF10, NLGN3, MRPL14, C1QTNF2, SPCS1, RPL26L1, MXRA8, MRPL11, EMC10, COL5A1, RNF187, SMDT1, LAMB2, ANKRD22, SLC37A4, PLBD2, PAFAH1B3, BZW2, ATP5PD, SCTR, KLK5, SLC35C1, AAMDC, CHPF, HEYL, MLF2, HSD3B1, IDUA, TECR, TSSC4, GPRC5A, UQCRC1, HADHA, NAA10, C16orf89, CCDC22, ARPC3, HSD17B8, GIPC1, CADM3, IGFBP4, YIF1A, MPEG1, CTSZ, TNNT1, CNDP2, RAB11A, BAX, RAB20, HMOX1, SORCS2, UQCRQ, WNT4, THY1, GALK1, HNRNPA0, NDUFA2, TMEM219, TMED1, ABCG2, STX8, MYG1, NDUFS5, LRRN1, CRABP1, TMEM130, RABL6, SH3GL1, RHOB, MYL3, PPM1J, RBM42, NTAN1, MAPK8IP1, PLPP2, LRP10, TIMP1, PPIB, GYPC, CORO1B, HHIPL1, IL4I1, NOSIP, CHST14, SPATA2L, ARL2, NOB1, HOXA10, CKAP4, APOM, PPP1R14A, NELL2, NDUFV1, ARPC1B, LNX1, CD81, SELENOW, KLK4, LRFN3, SRI, TPGS1, SERPINE2, PEX14, IRF2BP1, RPS17, MSRB1, ECI1, CSKMT, RPL28, MFAP4, NOP53, SOD3, RRAS, ISYNA1, SF3A2, COL26A1, RPS28, FAT3, SLC25A6, KRTCAP2, PLPP7, RBM15B, TAGLN, GNB2, PTGR3, TMEM160, RPLP0, TMEM127, RNASEH2A, PFN1, CDK2AP1, RAB25, ZGPAT, SELENOM, ACBD6, TMX1, S100A11, RGS2, RAC1, HMOX2, VAMP5, SLC25A5, SDF2L1, IGSF8, NRM, NCKIPSD, ATP6V1F, DIPK1B, GPSM3, TBL3, CASP3, APOE, PRR5, JPT1, TRIP6, KYAT3, BEND5, UXT, AVPI1, CST6, UBL4A, EEF2, GLMP, CAPG, GPIHBP1, POLR2G, DKK1, SGCB, ZNF358, SERINC2, MPV17L2, SHISA5, APH1A, RASD1, SMARCD3, KCNJ8, LRRC24, RPLP1, NUCB1, EMC9, GPR137, TSPAN3, RAI2, HSD11B2, PSMB1, MAP1S, BBLN, LMO1, MRPL27, EEF1G, APOA1, MTFP1, OLFM2, PSMB5, NAXE, PHB2, MGAT1, PSMB7, EIF4A1, ARL6IP5, MMP14, SSR4, S100A13, MFAP2, CYBA, SLC39A3, PSPH, KLK6, UCP2, NTMT1, RPL29, PSMC3, DHRS13, SLC25A3, SMIM12, CFL1, DXO, PDIA5, KCNB2, CHST2, LTBP2, MT-ND5, PCOLCE, MANF, NUDT2, COPS6, AHSG, EDF1, VASP, GASK1A, C1QB, PRKAR1A, RPS11, GABARAP, ASB9, MACROH2A2, KLF17, ZNF689, CARS2, RPS3A, ARSA, LSM4, PLD3, GLIPR1, CLEC3B, TNNI3, RABAC1, TNFRSF11B, MVB12A, IFI30, WFDC1, LMBRD1, LYPLA2, COMMD1, FXYD1, CTTN, KHDRBS3, BTD, RALY, TPRA1, CYB5R3, KIRREL3, NR2F6, EIF3D, SGCE, ERF, B3GNT2, CAPN6, PTMA, FZD1, CPZ, PCSK1N, SLC7A9, MRPL52, ST6GALNAC6, DNAJC10, MFGE8, COX5A, GAPDH, PFKL, GBA1, RPL27, USHBP1, EEPD1, RPS27A, H1-0, TCF25, LENG9, GLRX5, SLC5A2, ATP6V0D1, ZNF414, PODXL2, XRCC1, AKAP4, TMEM45B, DTYMK, PSMD14, SYNPR, C1QTNF6, TSC22D4, AIF1, NUDT7, PHF23, UBE2L6, COL4A2, EIF4EBP1, TCF23, PSMD4, STK16, RSPO1, ATP5F1D, FNDC1, IGFALS, CYP1A1, PSMB4, GYG1, CLEC4F, SPINT2, EIF3I, RACK1, SLC39A7, ZNF622, CLEC10A, UBE2M, P4HB, SLC50A1, DHRS11, TUFM, PSMA2, PSME1, COL6A2, AIFM2, HTRA1, YIF1B, GPX3, ASPSCR1, MT-ND6, PPP1CA, CAPN1, ACTG2, S100A16, C1QA, CDT1, ALDOC, RPS8, TMEM11, VAC14, ADI1, ZNF593, CLIC1, RTN1, PSME2, MRPL54, TPSB2, RPS4X, RPS15, PTGS2, ELOB, RPLP2, HSPB6, RFTN1, PTDSS1, FLYWCH2, CHMP2A, C11orf24, NOL3, TGM3, RTN4RL1, KDELR1, NANS, RPL19, PSMD13, PGAM4, PTGER4, ALG12, SSC5D, DEXI, PFDN1, GSTP1, ROPN1L, ADGRB2, LGALS1, TMEM205, ZDHHC12, THAP4, EHD1, CHCHD5, LPAR3, IL11RA, DES, TUBA8, SSR2, KLF10, TIPE2, MAP2K6, CAPNS1, PSD, TACSTD2, TXNIP, ACTN3, ATP5MC3, EMILIN1, COL6A1, TREX1, FSCN1
Column: 12864_2024_10799_MOESM7_ESM.xlsx-CF_SOV_Upregulated-Unnamed_1

Genes (515): RAB11FIP2, ANO4, SIMC1, AHCTF1, ANKRD44, HSPA4L, TDP2, CEP128, ATG2B, BRWD3, ATM, RBL2, MMS22L, DNAJC13, SH3PXD2B, ZNF638, ASPN, TNRC6A, MACF1, ZFYVE16, GPD2, CHD9, JAKMIP3, C19orf44, ZYG11B, ITCH, TPCN1, THBS1, COG3, PLCH1, AHCYL2, SMC1A, KLHL28, NCOA7, KREMEN1, KDM7A, ZCCHC14, ELK4, DDX5, ANKRD28, HEG1, TRIM33, CASP8AP2, HYDIN, BTG2, BAZ1B, CEP104, IL1A, HOOK3, SGO2, RNF38, PRPF3, GUCY1A1, RABEP1, KLHL8, MNS1, PHF20L1, KAT2B, ABL2, CDC42BPA, CCDC39, SENP2, EPB41L2, EEA1, ZNF507, IVNS1ABP, HERC1, AREL1, SFSWAP, BICC1, NUP153, ATRX, CCDC13, PRDM5, NSUN6, UBXN7, NIPAL3, RALGPS2, PEAK1, EML6, KATNAL1, KDM1B, TET1, LGI1, EDN1, TRMT1L, ZMAT3, MAP1B, RGS7BP, ANKRD12, GNE, GRHL1, MDC1, JADE2, ZEB2, AFF4, DOCK4, TOR1AIP1, SLC22A16, HGF, THAP5, NUP210L, DOCK5, FHIP2A, SPG11, QSER1, NKTR, PIK3CA, CFAP65, EVI5, TRIP11, KIF3A, ZNF318, TTPAL, VEZF1, SPAG9, MYSM1, ARMC3, ZBED6, STYX, DCDC2B, RASSF8, ARHGEF6, FAM135A, NHLRC2, GAS2L2, MYCBP2, DNAAF11, HECTD2, DNAH9, TRPM7, CFAP57, PTCH1, DMTF1, TUB, NRIP1, IGF1R, OGA, PCDH19, RNF157, FKTN, FCHSD2, PKDCC, PTPRU, ITGA1, KIFBP, FAT4, TTLL6, AGO4, ALMS1, KPNA1, INSR, ROCK1, DSC2, SEMA3C, PRRC2C, MYH7B, CCDC170, PER3, LRIG2, MYO9A, ZNF354B, SGCD, TCP11L1, OARD1, XPO1, C9orf72, FBXO11, NFAT5, CAPRIN2, ZNF692, LRRC43, SENP1, TRPM3, BRD10, RESF1, USF3, ESYT3, NR2C2, TAOK1, DNAJB5, ADAMTSL3, UST, LONRF3, DMXL1, RIF1, ANKRD17, FMR1, RUNX2, CFAP43, ZMYM4, DNAH3, PBRM1, MRTFB, DYNLRB2, RRP8, CFAP45, REL, PRIMPOL, PDZD2, SBNO1, ZDHHC17, SOS2, BACH1, ZNF154, RORB, INTS6, CD101, CYLD, PREX2, USP34, SIX4, DEK, ZMYM6, BMPR2, CCDC186, SHC4, CFAP210, STRN, DNAH6, SEMA6A, QKI, RND3, SF3B1, UTRN, NBEAL1, FUBP1, SLMAP, YOD1, GOLIM4, GOLGA4, OXCT1, SP1, SLC4A7, PSME4, PCM1, RASA3, L3MBTL3, EMSY, PUS10, NUAK1, MAP4K3, RFX3, AK9, GALNT6, PHC3, NTN4, PHLPP2, MEF2A, IGSF10, CCDC40, ZBTB40, FCHO2, VWA3A, NOTCH2, NAA16, BIRC2, LCNL1, CGGBP1, CFAP157, TFAM, PDLIM5, DIP2B, PGBD2, PKD2, SON, MBTPS2, PPIP5K2, NPHP3, IL1RAP, MDN1, AKAP11, MCTP1, DSG2, RASA2, ZKSCAN8, SAMD11, APAF1, PTPN21, NPY1R, MARF1, DNAH5, MRE11, INPP4A, DCAF17, KIDINS220, KIAA0232, TAF2, GEMIN5, KANK1, CEP170, LTBP1, REV3L, MON2, SYNE1, ERO1B, CACNA1S, MAP3K20, GOLGB1, ATP7A, FRS2, CEP85, CSNK1G3, USP45, LMLN, DHTKD1, PBLD, USP37, GAN, SREK1, MTBP, ZNF248, FNBP1L, JMJD1C, PHF8, SLC25A46, ZNF664, RPGRIP1L, RUFY3, HIPK3, HYCC2, TUBGCP5, DRC1, ERN2, DLG1, CTNNAL1, ZKSCAN2, IL1R1, SHROOM4, ZBTB39, XRN1, BLTP1, BBX, SECISBP2L, CDC27, KIF27, RASA1, APPL1, RBM14, RICTOR, VPS13B, ARID4B, PRNP, YTHDC1, STXBP4, LAMA4, FGD6, RBMS3, MTR, RC3H2, FGFR2, SCML2, ZSWIM6, UBN2, MED14, TMEM245, SHOX2, ZNF677, MAP3K2, TET2, ZKSCAN1, INTS2, SLC30A1, FNIP1, RC3H1, ZNF331, HIPK1, IL2RB, MIB1, EDEM3, RFX8, BIRC6, PIGO, ZNF585B, ZBTB25, CEP350, PCF11, DNAH11, MPDZ, SEMA3D, MTARC1, CFAP52, ZNF333, ERCC6, ANGEL2, BTAF1, SNTB2, ZNF397, NRK, THUMPD1, FER, CLOCK, KANSL1L, TTC21A, IFT56, CFAP97, NFKBIZ, LNPEP, EP300, BDP1, SRPK1, SACK1B, PDS5B, SMG1, ABCA9, SCAF11, PDP1, MED13, GPD1, SRCIN1, PPP1R15B, CPLANE1, CCDC82, ARHGAP20, ZNF354C, SOS1, CHORDC1, UTP20, ZSCAN29, EIF2AK4, ZNF654, PRKDC, HECTD1, CFAP53, FHAD1, SHCBP1L, FBXL20, CREBRF, TNFSF13B, C4BPA, CCDC146, BAZ2B, GCFC2, CATSPERD, FANCM, RUNX1T1, MAP3K21, SLC5A3, MAP3K1, SESN3, GLIS3, ARMC8, BPTF, PHACTR4, GPATCH2L, MGA, ATR, ATF7IP, SPICE1, GPAM, HEATR5A, LATS1, PDS5A, SLC17A5, IRS4, MYBL1, STON2, ARSJ, PAK3, DLG5, OPA1, SMAD3, ACACB, PLCG2, PDCD4, ZBTB44, N4BP2, TASOR2, SLK, RPS6KA5, CCP110, DYDC2, DNAH10, TTC3, SLC7A6, CACNA2D1, AP4E1, AEN, F5, NIN, AK7, TRIM36, PTPRD, RYR2, CFAP61, CLASP1, STOX1, NEB, IFT172, NOD1, LRP4, RALGAPA1, ITPR2, DNAI3, MBTD1, MIGA1, ATAD2, NUDT13, ZNF852, BRWD1, PIKFYVE, NF1, WNK3, PAN3, ASH1L, UHMK1, SPOPL, SLC25A37, SREK1IP1, NIPBL, RBBP6, NCOA1, MED12L, DENND4C, CCNT2
Column: 12864_2024_10799_MOESM7_ESM.xlsx-CF_SOV_Downregulated-Unnamed_1

Paper: PMC11657856 (part 1 of 2)
